Paper: PMC11413487
Gene lists read by software from the paper's tables and supplementary files (Rummagene). Names were converted to human gene symbols, whatever the organism studied; row order is not kept.

Column: Table1.xlsx-Table_S3-Table_S3_Top_ten_genes_with_the_largest_counts_of_A-to-I_RNA_editing_sites
Genes (8): VCAN, NAMPT, VSIR, SMCHD1, MYO1F, CFLAR, RNF213, SSH2

Column: Table1.xlsx-Table_S6-Table_S6_The_205_genes_shared_by_3_UTR_DRE_and_DEGs
Genes (205): PRRG4, TRIM56, PPP3R1, CD74, SMYD4, TRIM38, SDE2, BNIP3L, RBM23, NUFIP2, ARL11, SP110, TGS1, CYSLTR1, RPL37, PLIN3, CCR4, HBA2, ARSD, GRK3, GDAP2, ADGRE5, SHISA5, SORT1, STX3, NFAM1, TRIM14, FAM168A, VPS37B, HCAR3, ECE1, PECAM1, RILPL2, ERF, FRMD3, USP12, MAPK13, FGD2, POLR2D, LYN, PLBD2, MIMS2, APOL6, HCAR2, ALDH6A1, USP15, SIK3, SPN, C11orf58, MYO1F, OSTM1, PSMB2, TNFRSF1B, TEP1, FGR, CSNK1A1, SCAF11, PIK3CD, LYZ, RNF125, VPS41, CIITA, RPS29, PGGT1B, PADI2, TMOD3, MIDN, AP5B1, XAF1, C6orf62, APOBEC3G, YOD1, PPIA, MRPL30, FKBP1C, APOBEC3C, IL17RA, CD28, CTSS, RAB3D, IGSF6, TMT1A, LIMD2, SNAP23, RNF114, BRI3BP, RPL27A, DESI1, LPP, FAM8A1, CASP10, PML, ANAPC16, TIMM29, FANCA, OAS3, SUMO1, VKORC1, GLUL, HPSE, EMC3, WSB1, APOBEC3B, GNB4, PRRC2B, PECR, BTN3A1, MEFV, DEGS1, LBH, KLRD1, SFT2D2, MIER1, GBP4, SNRPD3, SSB, TPM3, XIAP, NBPF20, NSRP1, SULT1B1, NLRP12, EXOSC6, ULK1, C1orf56, MILR1, RIGI, MAGT1, SDHA, MAPK14, ERAP2, PLEKHO2, SOD2, EIF2AK2, PIGBOS1, CLEC7A, STOM, RAB2B, TMEM140, NSUN3, APOBEC3F, MCRIP1, BTN3A3, EIF3J, GOLGA8B, PIP4K2A, ATM, LRP10, TMEM154, TAF8, IL21R, CERK, FCN1, IKZF3, FCGR3A, TMX4, ZNF181, ZC3HAV1, APOL1, TNFSF10, SELL, TMEM185B, SMIM14, TRIM25, ATP11A, PLXDC2, MZT2A, BTN3A2, KCNE3, CCDC97, BTG2, TANGO2, APOL2, PTGES3, BTN2A2, KCNJ15, DTX3L, GM2A, GPR65, SNCA, RALB, TPST2, ME2, RAB14, TMC6, ARHGAP26, LRRC75A, RCAN3, CD96, ZNF213, LYRM7, HERPUD2, ZFAND5, CAPS, TMEM123, SNX20, CTSB, RIOK3, ZNF326, CTDSP2, TBX21, SPAG9, EFR3A, NBPF15, MYADM
